Gene lists read by software from the paper's tables and supplementary files (Rummagene). Names were converted to human gene symbols, whatever the organism studied; row order is not kept.

Genes (5): CFI TFF2 NDUFB6 SI CP
Column: polymers-15-02304.nxml--Specimen
Caption: were cast. The detail and nomenclature of each type of specimen are mentioned in **Table 6**  Detail of ferrocement panelsCPFPSPSFPCIFISISFITotal

Paper: PMC10221021
